Paper: PMC7814417
Gene lists read by software from the paper's tables and supplementary files (Rummagene). Names were converted to human gene symbols, whatever the organism studied; row order is not kept.

Column: v1.xml-Table_1-Antigen
Genes (25): FAP MUC16 BSG AXL MET PROM1 ROR1 L1CAM FOLR1 IL13RA2 CLDN18 TNFRSF9 ROR2 EGFR CD80 FOLH1 CD70 PSCA GPC3 KDR ERBB2 CD274 EPHA2 MUC1 MSLN
